Paper: PMC4265011
Source: Rummagene, which extracts columns of genes from supplementary tables. Genes are given as human symbols even where the study used another organism, and not in the table's order.

Column: 40681_2014_Article_14.nxml--Gene
Caption: disorders. To ascertain whether mining of microsatellite biomarkers could be achieved by cross-species comparison, **1**  Cross-species comparison between mammals and fishesMammalsDMPKATN1EGFRATMARHTTFMR1FMR2C9orf72X25bSCA1SCA2SCA3SCA6SCA7SCA12
Genes (15): EGFR, DMPK, FXN, PPP2R2B, ATM, AFF2, FMR1, ATN1, AR, C9orf72, ATXN7, CACNA1A, ATXN1, ATXN3, HTT
